Paper: PMC11555608
Source: Rummagene, which extracts columns of genes from supplementary tables. Genes are given as human symbols even where the study used another organism, and not in the table's order.

Column: CAI2-4-e157-s001.xlsx-Mutations-Gene
Genes (29): CYP3A5, EZH2, TP53, XRCC1, CYP2D6, BRCA2, VEGFA, CYP3A4, XPA, CYP2C8, RRM1, CDH1, XPC, NQO1, KDR, C8orf34, LRP1B, CBR3, ABCB1, STIM1, H3-5, FAT1, MTHFR, PIK3R3, SLIT1, ERCC1, CYP19A1, HLA-A, ESR1

Column: CAI2-4-e157-s001.xlsx-DDR-Gene
Genes (5): PARP1, RAD54L, MDC1, BRCA2, RECQL4
